Gene lists read by software from the paper's tables and supplementary files (Rummagene). Names were converted to human gene symbols, whatever the organism studied; row order is not kept.

Genes (19): AFP, CD44, CDH5, CDX2, GAPDH, ISL1, MIXL1, MYH7, MYL2, MYL7, NANOG, NKX2-5, NT5E, POU5F1, TACSTD2, TBX18, TBXT, TNNT2, WT1
Column: mmc1.pdf-0-Gene; mmc5.pdf-6-Gene

Genes (15): AFP, CD44, CDH5, CDX2, GAPDH, ISL1, MYH7, MYL2, MYL7, NANOG, NKX2-5, POU5F1, TBX5, TNNT2, WT1
Column: mmc2.xlsx-Fig_1D_3D-Unnamed_1

Genes (6): GAPDH, ISL1, NKX2-5, TBX18, TNNT2, WT1
Column: mmc2.xlsx-Fig_2A-B-Unnamed_1

Genes (7): CD44, GAPDH, ISL1, NKX2-5, NT5E, TNNT2, WT1
Column: mmc2.xlsx-Fig_S5F-Unnamed_1

Paper: PMC11411300
